Gene lists read by software from the paper's tables and supplementary files (Rummagene). Names were converted to human gene symbols, whatever the organism studied; row order is not kept.

Genes (25): ALG6, ARHGEF26, BUD31, CCDC138, CCDC66, CEP83, CMC1, CNTRL, DDX5, DNAH14, DNAI4, DNAJC21, DOCK11, FASTKD1, GLMN, KDM4D, KIN, MNS1, MT1F, NUP133, RASSF6, SGO2, SNX25, ZNF483, ZNF780A
Column: antibiotics-11-01752.pdf-1-Gen_Symbol

Genes (19): ADCY2, ANKRD36, AP1M1, C1orf198, CENATAC, CRYM, CYGB, DGCR8, F10, FHAD1, GALNT14, KIRREL2, PLXNB3, PRR21, QRICH2, RPS6KA1, WNT8B, YBX1, YWHAG
Column: antibiotics-11-01752.pdf-2-Gen_Symbol

Paper: PMC9774419
